Source: Rummagene, which extracts columns of genes from supplementary tables. Genes are given as human symbols even where the study used another organism, and not in the table's order.

Genes (13): ATR ATRX BARD1 BRCA1 BRCA2 JAK1 JAK2 MET NFE2L2 PIK3CA SPEN STK11 TP53
Column: Table1.docx-0-Gene; Table1.docx-1-Gene

Paper: PMC13759421
